Paper: PMC11445535 (part 1 of 4)
Gene lists read by software from the paper's tables and supplementary files (Rummagene). Names were converted to human gene symbols, whatever the organism studied; row order is not kept.

Column: 41467_2024_52888_MOESM4_ESM.xlsx-Sheet1-Supplementary_Data_1_The_gene_lists_of_metabolic_modes_related_gene_sets
Genes (200): ABCB6, ADORA2B, AGL, AGRN, AK3, AK4, AKR1A1, ALDH7A1, ALDH9A1, ALDOA, ALDOB, ALG1, ANG, ANGPTL4, ANKZF1, ARPP19, ARTN, AURKA, B3GALT6, B3GAT1, B3GAT3, B3GNT3, B4GALT1, B4GALT2, B4GALT4, B4GALT7, BIK, BPNT1, CACNA1H, CAPN5, CASP6, CD44, CDK1, CENPA, CHPF, CHPF2, CHST1, CHST12, CHST2, CHST4, CHST6, CITED2, CLDN3, CLDN9, CLN6, COG2, COL5A1, COPB2, CTH, CXCR4, CYB5A, DCN, DDIT4, DEPDC1, DLD, DPYSL4, DSC2, ECD, EFNA3, EGFR, EGLN3, ELF3, ENO1, ENO2, ERO1A, EXT1, EXT2, FAM162A, FBP2, FKBP4, FUT8, G6PD, GAL3ST1, GALE, GALK1, GALK2, GAPDHS, GCLC, GFPT1, GFUS, GLCE, GLRX, GMPPA, GMPPB, GNE, GNPDA1, GOT1, GOT2, GPC1, GPC3, GPC4, GPR87, GUSB, GYS1, GYS2, HAX1, HDLBP, HK2, HMMR, HOMER1, HS2ST1, HS6ST2, HSPA5, IDH1, IDUA, IER3, IGFBP3, IL13RA1, IRS2, ISG20, KDELR3, KIF20A, KIF2A, LCT, LDHA, LDHC, LHPP, LHX9, MDH1, MDH2, ME1, ME2, MED24, MERTK, MET, MIF, MIOX, MPI, MXI1, NANP, NASP, NDST3, NDUFV3, NOL3, NSDHL, NT5E, P4HA1, P4HA2, PAM, PAXIP1, PC, PDK3, PFKFB1, PFKP, PGAM1, PGAM2, PGK1, PGLS, PGM2, PHKA2, PKM, PKP2, PLOD1, PLOD2, PMM2, POLR3K, PPFIA4, PPIA, PPP2CB, PRPS1, PSMC4, PYGB, PYGL, QSOX1, RARS1, RBCK1, RPE, RRAGD, SAP30, SDC1, SDC2, SDC3, SDHC, SLC16A3, SLC25A10, SLC25A13, SLC35A3, SLC37A4, SOD1, SOX9, SPAG4, SRD5A3, STC1, STC2, STMN1, TALDO1, TFF3, TGFA, TGFBI, TKTL1, TPBG, TPI1, TPST1, TXN, UGP2, VCAN, VEGFA, VLDLR, XYLT2, ZNF292

Column: 41467_2024_52888_MOESM4_ESM.xlsx-Sheet1-Unnamed_1
Genes (200): ABCB7, ACAA1, ACAA2, ACADM, ACADSB, ACADVL, ACAT1, ACO2, AFG3L2, AIFM1, ALAS1, ALDH6A1, ATP1B1, ATP5F1A, ATP5F1B, ATP5F1C, ATP5F1D, ATP5F1E, ATP5MC1, ATP5MC2, ATP5MC3, ATP5ME, ATP5MF, ATP5MG, ATP5PB, ATP5PD, ATP5PF, ATP5PO, ATP6AP1, ATP6V0B, ATP6V0C, ATP6V0E1, ATP6V1C1, ATP6V1D, ATP6V1E1, ATP6V1F, ATP6V1G1, ATP6V1H, BAX, BCKDHA, BDH2, CASP7, COX10, COX11, COX15, COX17, COX4I1, COX5A, COX5B, COX6A1, COX6B1, COX6C, COX7A2, COX7A2L, COX7B, COX7C, COX8A, COXFA4, CPT1A, CS, CYB5A, CYB5R3, CYC1, CYCS, DECR1, DLAT, DLD, DLST, ECH1, ECHS1, ECI1, ETFA, ETFB, ETFDH, FDX1, FH, FXN, GLUD1, GOT2, GPI, GPX4, GRPEL1, HADHA, HADHB, HCCS, HSD17B10, HSPA9, HTRA2, IDH1, IDH2, IDH3A, IDH3B, IDH3G, IMMT, ISCA1, ISCU, LDHA, LDHB, LRPPRC, MAOB, MDH1, MDH2, MFN2, MGST3, MPC1, MRPL11, MRPL15, MRPL34, MRPL35, MRPS11, MRPS12, MRPS15, MRPS22, MRPS30, MTRF1, MTRR, MTX2, NDUFA1, NDUFA2, NDUFA3, NDUFA5, NDUFA6, NDUFA7, NDUFA8, NDUFA9, NDUFAB1, NDUFB1, NDUFB2, NDUFB3, NDUFB4, NDUFB5, NDUFB6, NDUFB7, NDUFB8, NDUFC1, NDUFC2, NDUFS1, NDUFS2, NDUFS3, NDUFS4, NDUFS6, NDUFS7, NDUFS8, NDUFV1, NDUFV2, NNT, NQO2, OAT, OGDH, OPA1, OXA1L, PDHA1, PDHB, PDHX, PDK4, PDP1, PHB2, PHYH, PMPCA, POLR2F, POR, PRDX3, RETSAT, RHOT1, RHOT2, SDHA, SDHB, SDHC, SDHD, SLC25A11, SLC25A12, SLC25A20, SLC25A3, SLC25A4, SLC25A5, SLC25A6, SUCLA2, SUCLG1, SUPV3L1, SURF1, TCIRG1, TIMM10, TIMM13, TIMM17A, TIMM50, TIMM8B, TIMM9, TOMM22, TOMM70, UQCR10, UQCR11, UQCRB, UQCRC1, UQCRC2, UQCRFS1, UQCRH, UQCRQ, VDAC1, VDAC2, VDAC3

Column: 41467_2024_52888_MOESM4_ESM.xlsx-Sheet1-Unnamed_2
Genes (157): AADAT, ACAA1, ACAA2, ACADL, ACADM, ACADS, ACADVL, ACAT2, ACO2, ACOT2, ACOT8, ACOX1, ACSL1, ACSL4, ACSL5, ACSM3, ACSS1, ADH1C, ADH7, ADIPOR2, ADSL, ALAD, ALDH1A1, ALDH3A1, ALDH3A2, ALDH9A1, ALDOA, AOC3, APEX1, AQP7, AUH, BCKDHB, BLVRA, BMPR1B, BPHL, CA2, CA4, CA6, CBR1, CBR3, CD1D, CD36, CEL, CIDEA, CPOX, CPT1A, CPT2, CRAT, CRYZ, CYP1A1, CYP4A11, CYP4A22, D2HGDH, DECR1, DHCR24, DLD, DLST, ECH1, ECHS1, ECI1, ECI2, EHHADH, ELOVL5, ENO2, ENO3, EPHX1, ERP29, ETFDH, FABP1, FABP2, FASN, FH, FMO1, G0S2, GABARAPL1, GAD2, GAPDHS, GCDH, GLUL, GPD1, GPD2, GRHPR, GSTZ1, H2AZ1, HADH, HADHB, HAO2, HCCS, HIBCH, HMGCL, HMGCS1, HMGCS2, HPGD, HSD17B10, HSD17B11, HSD17B4, HSD17B7, HSDL2, HSP90AA1, HSPH1, IDH1, IDH3B, IDH3G, IDI1, IL4I1, INMT, KMT5A, LDHA, LGALS1, LTC4S, MAOA, MCEE, MDH1, MDH2, ME1, METAP1, MGLL, MIF, MIX23, MLYCD, NBN, NCAPH2, NSDHL, NTHL1, ODC1, OSTC, PCBD1, PDHA1, PDHB, PPARA, PRDX6, PSME1, PTPRG, PTS, RAP1GDS1, RDH11, RDH16, REEP6, RETSAT, S100A10, SDHA, SDHC, SDHD, SERINC1, SLC22A5, SMS, SUCLA2, SUCLG1, SUCLG2, TDO2, TP53INP2, UBE2L6, UGDH, UROD, UROS, VNN1, YWHAH

Column: 41467_2024_52888_MOESM4_ESM.xlsx-Sheet1-Unnamed_3
Genes (78): AADAT, ADHFE1, AGMAT, ALDH18A1, ALDH4A1, ALDH5A1, AMDHD1, ARG1, ARG2, ARHGAP11B, ART4, ASL, ASNS, ASNSD1, ASRGL1, ASS1, ATCAY, ATP2B4, BLOC1S6, CAD, CLN3, CPS1, CTPS1, CTPS2, DAO, DDAH1, DDAH2, DGLUCY, FAH, FPGS, FTCD, GAD1, GAD2, GCLC, GCLM, GFPT1, GFPT2, GGT1, GLS, GLS2, GLUD1, GLUD2, GLUL, GLYATL1, GLYATL1B, GMPS, GOT1, GOT2, HAL, LGSN, MECP2, MTHFS, NAGS, NIT2, NOS1, NOS2, NOS3, NOXRED1, NR1H4, OAT, OTC, PFAS, PHGDH, PPAT, PRODH, PRODH2, PYCR1, PYCR2, PYCR3, RIMKLA, RIMKLB, SIRT4, SLC25A12, SLC39A8, SLC7A11, SLC7A7, TAT, UROC1

Column: 41467_2024_52888_MOESM5_ESM.xlsx-Supplementary_table_3-Unnamed_1
Genes (621): ABCA1, ABCB8, ABCC3, ABCD1, ACKR3, ACTB, ADAM8, ADAMTSL4, ADCK2, ADM, AEBP1, AFF1, AHNAK2, AK4, ALDOA, ANGPT2, ANGPTL4, ANKRD1, ANKRD42, ANO6, ANPEP, ANXA1, ANXA2, ANXA5, APCDD1L, APLN, APLP2, APOBEC3C, APOBR, APOL1, AQP9, ARB2A, AREG, ARG2, ARHGAP26, ARHGAP42, ARRDC3, ARSD, ARSJ, ARSK, ATG12, ATP2C1, ATP6AP2, ATP6V0D2, ATXN1, AVIL, B3GNT9, B4GALT7, BACE2, BBS7, BCL2A1, BCL2L1, BEST4, BET1, BIRC2, BIRC3, BMAL1, BNIP3, BTBD19, C19orf12, C1QTNF1, C1R, C1S, C2orf92, C3, C5AR1, C6orf141, C9orf72, CA9, CABP4, CADM1, CALCOCO2, CALD1, CANX, CAST, CCDC102B, CCDC146, CCDC8, CCDC82, CCL2, CCL20, CCL7, CCNA1, CD109, CD164, CD274, CD300A, CD300E, CD44, CD72, CDCP1, CELSR1, CEP120, CEP20, CERT1, CFAP184, CFAP69, CHI3L1, CHI3L2, CHORDC1, CHRDL2, CIART, CLCF1, CLDN7, CLEC5A, CLIC1, CLIP1, CLSTN2, CNIH3, COL18A1, COL1A1, COL5A1, COL5A2, COL7A1, COPB1, COXFA4L3, CPA4, CPXM2, CREB3L1, CREBRF, CRELD1, CROT, CSAD, CSF3, CSTA, CTF1, CTNNA1, CTSK, CUL7, CXCL5, CXCL8, CYB561D1, CYP2R1, DAGLB, DALRD3, DCBLD2, DCTN4, DDIT3, DDX41, DDX60L, DENND4C, DERL2, DICER1, DIRAS2, DISP1, DMXL1, DNAH11, DNAJB9, DNAJC13, DNAJC3, DNAL1, DPYSL3, DRAM1, DRC9, DTX2, DYNC2I1, DYNLT3, DYNLT5, EDA2R, EFEMP1, EFHC1, EGFL6, EIF4G2, ELOVL5, EMILIN3, EMP1, EMP3, ENPEP, ENTHD1, EPHA5, ERMAP, ERO1A, ERRFI1, ETV3L, EXOC3L2, F13A1, F2RL2, FAF2, FAM110C, FAM114A1, FAM180A, FAM221A, FAM78B, FAP, FBXL7, FBXO22, FBXO30, FBXO42, FBXW7, FCGR2A, FCGR2B, FCGR2C, FEM1C, FER, FIBCD1, FICD, FJX1, FKBP11, FKBP9, FLCN, FMOD, FN1, FNIP1, FOLR1, FOSL1, FOXL1, FOXO1, FPR1, FRMD3, FSTL1, G0S2, G6PD, GALC, GALNT5, GALNT6, GBE1, GFPT2, GLIPR2, GMEB2, GMPPB, GNRH1, GNS, GOLGA3, GOLGA5, GPBP1, GPC4, GPR84, GPRC5A, GPX3, GPX8, GRB14, GRIPAP1, GRN, GSDME, GUSB, GYS1, H1-0, HAP1, HARS1, HARS2, HDAC7, HDAC9, HEXB, HFE, HILPDA, HIVEP2, HK2, HLA-DQA2, HMOX1, HOXA11, HOXA13, HOXA4, HOXA5, HOXB2, HOXB4, HOXB7, HOXC10, HOXC13, HOXC4, HOXC6, HOXC9, HOXD10, HOXD9, HSD3B7, HSPA4, HSPA6, HSPA9, HSPB6, HUS1, IBSP, ICAM1, IER5, IGFBP2, IGFBP3, IGSF11, IK, IL11, IL1RN, IL2RA, IL36B, IL4I1, IMPA1, IMPACT, ING2, INHBB, INSIG2, INTS12, IRAK2, IRAK4, ITGA1, ITGA11, ITGA5, ITGAV, ITGAX, ITPKC, JMJD6, KATNA1, KCNN4, KDELR2, KDELR3, KHNYN, KIAA0319L, KISS1R, KITLG, KLF5, LAMB1, LAMP2, LATS2, LBP, LDHA, LIF, LMO1, LOX, LRIF1, LUM, LYSMD3, MAGT1, MANBA, MAP3K7, MAPK13, MAPK1IP1L, MATN2, MCHR1, MDGA1, MDM2, MED23, MEDAG, MGAT4B, MID1, MIOS, MIX23, MKNK2, MMP11, MMP19, MMP7, MNMIP1, MOB3B, MOXD1, MPP3, MRC2, MRNIP, MSC, MSN, MT1X, MTF1, MUL1, MYOF, NAMPT, NBPF14, NBPF26, NFASC, NFATC4, NFE2L1, NFKB1, NFKBIZ, NHSL1, NNMT, NOAZFP, NOTCH2, NR0B1, NR1D1, NRCAM, NRP1, NT5DC3, NT5E, NUAK2, NUDT9, NUMB, OFD1, OGFR, OLFML2B, OR2I1, OSMR, OTUD4, OTX1, OXTR, P3H2, P4HA1, PALLD, PAM, PAPPA, PARP14, PARP3, PARP4, PDK3, PDPN, PDSS2, PER1, PFKFB4, PGK1, PGM3, PGRMC2, PHC2, PHEX, PHLDB3, PI3, PITX1, PKD2, PLAGL1, PLAU, PLAUR, PLEK2, PLEKHF2, PLEKHG1, PLIN2, PLK3, PLOD1, PLP2, PLXNA2, PLXND1, PNP, POGLUT3, POR, PPIL4, PPP1R3B, PPP4R3A, PPTC7, PRICKLE2, PRICKLE3, PRTN3, PTCHD4, PTGIR, PTP4A2, PTPN1, PTPN12, PTPN13, PTPRF, PTX3, PWWP2A, PYGL, QNG1, RAB10, RAB13, RAB24, RAB3GAP1, RAB8B, RAC1, RASL12, RBM22, RBM47, RCAN1, RELB, REPS1, RER1, RFFL, RFX2, RFX8, RGS17, RHBDF2, RIC1, RIC8A, RINT1, RIOK2, RIOX1, RIOX2, RIPOR3, RNASEL, RNF128, RNF19A, ROBO2, RORA, RPE65, RRAGC, RRBP1, RTCA, RUBCNL, RUFY1, RUNX1, S100A10, SAA2, SAR1B, SCO2, SEC24A, SEC31A, SEC63, SEL1L, SERPINE1, SESN2, SHC1, SIAE, SIPA1L1, SIPA1L2, SKAP2, SKIC3, SKIL, SLAMF9, SLC11A1, SLC11A2, SLC15A4, SLC16A1, SLC16A10, SLC16A3, SLC16A4, SLC17A5, SLC17A9, SLC25A19, SLC25A24, SLC25A46, SLC2A3, SLC30A5, SLC35A4, SLC36A4, SLC39A14, SLC43A3, SLC51B, SLC61A1, SLC6A8, SLC9A1, SLCO4A1, SLFN11, SLN, SLPI, SMIM15, SMN2, SMPD1, SNIP1, SNX14, SNX7, SOD2, SPAG1, SPAG4, SPATA18, SPIDR, SPINK1, SPOCD1, SPPL2A, SPTSSA, SQSTM1, SRD5A1, SRPX, SRPX2, SSBP2, ST14, STAB1, STARD13, STAT2, STAT5A, SUSD6, SWAP70, SYDE1, SYTL4, TAFA3, TBC1D23, TBC1D9B, TBP, TBX15, TC2N, TCIM, TCTN2, TDO2, TENT5A, TFE3, TFPI2, TGFBI, TIMP1, TMED7, TMEM45A, TNFAIP2, TNFAIP3, TNFRSF1A, TNIP1, TPBG, TRAM1, TREM1, TRIM36, TRIM5, TRIP11, TRMT13, TRPC1, TSLP, TTC39B, TUBA1C, TUBE1, TVP23B, TWSG1, TXNDC11, TYW1B, U2AF1, UBA5, UBE2D3, UFL1, ULBP1, ULBP2, UMAD1, UNC13B, USP15, UTP3, VASN, VAT1L, VEGFA, VLDLR, VMP1, VOPP1, WASHC4, WDR36, WDR41, WDR55, WHAMM, WIPI1, WIPI2, WTAP, WWTR1, XKR8, YIPF1, ZBTB1, ZBTB42, ZBTB48, ZBTB7C, ZC3H12C, ZCCHC9, ZDHHC4, ZFP36L1, ZFYVE1, ZFYVE26, ZNF217, ZNF334, ZNF394, ZNF395, ZNF461, ZNF521, ZNG1A

Column: 41467_2024_52888_MOESM5_ESM.xlsx-Supplementary_table_3-Unnamed_2
Genes (1073): A1BG, ABCC1, ABCF3, ABHD11, ABHD14B, ABHD4, ACAA2, ACAD9, ACADS, ACAP1, ACBD4, ACOT9, ACOX2, ACOX3, ACSF2, ACTN1, ACY1, ADAMTSL4, ADCY4, ADH5, ADM, ADPRH, ADPRS, ADSS1, AEBP1, AFP, AGA, AGTRAP, AHNAK2, AK2, AKAP8L, AKIP1, ALDH3A1, ALDOA, ALG13, ALKBH6, ALPK3, AMFR, AMIGO2, AMIGO3, ANG, ANGPT2, ANO1, ANO10, ANO7, ANXA1, ANXA2, ANXA2R, ANXA5, AP4M1, AP5Z1, APEX2, APLN, APOBEC3F, APOBEC3G, APOC2, AQP5, ARAP3, ARHGAP1, ARHGAP17, ARHGAP27, ARHGEF15, ARHGEF35, ARHGEF5, ARID3A, ARL1, ARL4C, ARMC3, ARMC5, ARMC9, ARMCX2, ARMCX6, ARMH1, ARSA, ASL, ASS1, ATAD3B, ATF5, ATG4A, ATG4B, ATOSB, ATP5IF1, ATP5MF, ATP6V1F, ATXN2L, B3GNT4, B3GNT5, B9D2, BACE2, BBS2, BCAT2, BCKDK, BCL2L12, BCL7C, BDH2, BECN1, BEST4, BET1, BHLHE41, BHMT2, BLM, BLVRB, BMP1, BOLA3, BPIFB4, BRI3, BST1, BTBD19, BTG3, BTN2A2, BTN3A2, BUD23, BUD31, C16orf89, C19orf73, C1RL, C1S, C1orf52, C2CD2, C5orf63, C6orf141, C7orf25, C8orf48, CABYR, CAD, CALD1, CALR, CAMKMT, CAPG, CAPN10, CAPNS1, CARS1, CASP1, CASP6, CASP8, CAST, CAV1, CAVIN3, CBR1, CC2D1B, CCDC137, CCDC150, CCDC159, CCDC163, CCDC18, CCDC191, CCDC22, CCDC24, CCDC34, CCDC51, CCDC57, CCDC74A, CCDC89, CCL28, CD109, CD151, CD2BP2, CD44, CD58, CD99, CDC37, CDC42, CDH23, CDK10, CDKN2A, CEP104, CEP43, CES3, CETN2, CFAP119, CFAP298, CFAP44, CFAP54, CFLAR, CFP, CGAS, CHCHD5, CHCHD7, CHLSN, CHMP2A, CHMP4A, CHPF, CIB1, CIMAP3, CIMIP2A, CKLF, CKMT2, CLBA1, CLDN23, CLDN3, CLEC18B, CLEC18C, CLIC1, CLU, CLUL1, CMC1, CMTM3, CMYA5, CNGA3, CNPY4, COASY, COG7, COL4A2, COL6A1, COL6A2, COL7A1, COL8A1, COLGALT1, COPE, COPS8, COPS9, COPZ2, COX7A1, COXFA4L2, CPA4, CPQ, CPXM2, CRELD1, CRYGS, CSNK1D, CSNK1G2, CTF1, CTHRC1, CTNNA1, CXCL13, CYB5R1, CYLD, CYP19A1, CYP2R1, CYP4F3, CYSTM1, CYTH2, CZIB, DAPK3, DCTD, DDIT4L, DDX28, DDX60L, DECR2, DEDD2, DEF8, DENND2B, DENND3, DHDDS, DHRS3, DHRS7B, DHX58, DIRAS3, DMGDH, DMPK, DMRTA2, DNAAF19, DNAAF5, DNAAF8, DNAH1, DNAH6, DNAI7, DNAJB11, DNAJC2, DNALI1, DNHD1, DNM2, DNPEP, DNTTIP2, DOCK6, DOK1, DRC11, DRC4, DRC7, DRD4, DSG2, DUSP23, DYNC2I1, DYNC2LI1, DYNLT2B, DYNLT3, DYRK3, E2F4, EBNA1BP2, ECE1, ECHDC2, EDEM2, EEF2K, EFEMP2, EFHC2, EGF, EHD2, EIF4EBP1, EIF4G1, ELANE, ELMOD2, EME1, EMP3, ENG, ENKD1, ENO3, ENTPD1, EOGT, EOLA1, EPAS1, EPCIP, ERICH1, ERMAP, ERVK3-1, ESPN, ESPNL, ESYT1, ETHE1, EVA1C, EVC2, F2RL1, F8, FABP5, FAIM, FAM111A, FAM114A1, FAM162B, FAM174C, FAM180B, FAM3A, FAM43B, FAM47E-STBD1, FAM76A, FAR2, FBF1, FBLN7, FBRS, FBXO17, FBXO27, FBXO6, FCGR3A, FCHSD1, FCMR, FCSK, FGFRL1, FHIP1B, FHL2, FHL3, FLII, FLNA, FLNB, FLNC, FOSL1, FRZB, FSAF1, FSTL1, FUCA2, FYCO1, FZD6, G6PD, GAB3, GALM, GALNT10, GASK1A, GATAD1, GCA, GCK, GCKR, GDPD2, GET4, GGA2, GGCT, GGN, GHDC, GLA, GLB1, GLB1L, GLMP, GLRX, GLT8D1, GMPPA, GMPPB, GMPR, GNAI2, GNG5, GNL2, GNPTG, GOLGB1, GPBP1L1, GPC1, GPD1, GPER1, GPNMB, GPR108, GPR3, GPR35, GPT, GRAP, GSAP, GSDME, GSTK1, GSTM4, GSX2, GTF2E2, GTF3C1, GUSB, H3C6, H4C16, HAAO, HAUS5, HDAC3, HDAC7, HDDC3, HDHD3, HEBP1, HECTD3, HERPUD1, HESX1, HEXB, HEXIM2, HFE, HIGD1B, HK2, HLA-E, HMGCL, HOMER3, HOXB6, HPD, HPS1, HRCT1, HSD17B14, HSD3B7, HSPA9, HSPB1, HSPB6, HSPB7, HTATIP2, HTR1D, HTT, HVCN1, HYAL2, HYDIN, IBSP, ICAM3, ICOSLG, IFI27, IFRD1, IFRD2, IFT122, IFT25, IFT54, IFT56, IFT74, IGDCC4, IGFBP5, IKBKB, IKBKE, IL11, IL13RA1, IL13RA2, IL17RA, IL17RC, IL23A, IL4R, IMPA2, INCA1, ING2, INHA, INHBA, INPP5D, INTS12, INTU, IP6K2, IRS2, IRX5, ITGA2B, ITGA7, ITGB3BP, ITGB4, ITGB5, ITIH1, ITIH4, JOSD2, JPH1, KATNAL2, KATNIP, KCNQ4, KCTD13, KDELR1, KHNYN, KIF9, KLF8, KLHL26, KRABD3, KRT7, KRT75, KTI12, LACTB2, LAMA2, LAMA5, LAMB2, LAMB3, LAMTOR2, LAP3, LARP7, LAT, LCA5L, LDAF1, LENG8, LGALS1, LGALS8, LIG1, LIMK2, LIMS1, LLGL2, LMAN2, LMLN, LMO4, LPIN3, LRPAP1, LRRC2, LRRC36, LRRC8E, LRRFIP1, LTBP1, LY75, LY96, LYAR, LYST, LZTFL1, MACF1, MAFK, MAGT1, MALSU1, MAN1C1, MANF, MAOB, MAP1LC3C, MAP3K12, MAP3K6, MAP4K1, MAP7D3, MAPKAPK3, MBOAT7, MCUB, MDK, ME1, MEAK7, MECR, MED10, MED14, MED18, MED26, MEGF6, METTL5, MFSD2A, MGARP, MGAT4B, MGST1, MIB2, MICOS10, MINDY4, MKNK1, MKNK2, MLF1, MLIP, MLKL, MLXIPL, MMEL1, MMP1, MMP12, MMP14, MMP25, MNDA, MOB3C, MOK, MOV10, MOXD1, MPV17, MR1, MRGPRF, MRM2, MROH6, MROH7, MRPL2, MRPL20, MRPL32, MRPS15, MRPS24, MRPS33, MSL3, MSN, MT1A, MT1E, MT1F, MT1G, MT1H, MT2A, MTIF2, MUTYH, MVP, MXRA8, MYBPH, MYDGF, MYL12A, MYL5, MYL6, MYO15B, MYO7A, MYOF, MZF1, NAA20, NAALAD2, NAALADL1, NAGPA, NDNF, NDRG1, NDUFA10, NDUFAF2, NDUFS5, NDUFV3, NECAP2, NEK11, NHERF1, NHSL3, NIBAN1, NINL, NIPAL2, NIT2, NKD2, NME1-NME2, NMI, NMNAT3, NMRAL1, NOL3, NOX4, NPEPL1, NPHP1, NPHP4, NPIPB5, NPLOC4, NQO1, NQO2, NRDC, NSMCE1, NSUN5, NSUN7, NUCB1, NUDC, NUDT16, NUPR1, NUTF2, OBSL1, OCEL1, OCIAD2, OFD1, OMA1, OPLAH, ORAI3, OS9, OSBPL3, OSBPL9, OTOS, OVGP1, P2RY11, PACRG, PAFAH2, PALM3, PAM, PAPPA, PARD6G, PARN, PARP12, PARP3, PARP9, PAWR, PAX8, PBDC1, PCED1B, PCOLCE2, PCP4, PDCD1LG2, PDE4C, PDE6B, PDE6G, PDIA5, PDLIM1, PDLIM4, PDZD11, PDZK1, PEAR1, PEF1, PFKL, PGAM2, PGAP2, PGGHG, PHETA2, PHKA2, PHKG2, PHLDB3, PHYKPL, PI4K2B, PIGG, PIGQ, PILRB, PINLYP, PIR, PKD1L2, PLA2G4A, PLA2R1, PLAAT5, PLCD1, PLD2, PLEKHA7, PLP2, PLTP, PMS2, PNKP, PNPLA4, POFUT2, POLM, POLN, POLR1D, POR, POU2AF3, PPCS, PPID, PPIE, PPM1J, PPM1M, PPP1R12C, PPP1R1C, PPP1R37, PPP4C, PRAM1, PRDX1, PRDX4, PRELID2, PRICKLE3, PRKD2, PRKRIP1, PRMT2, PROCR, PRPF31, PRPH, PRR22, PSENEN, PSMB2, PSMB8, PSMB9, PSMC2, PSMD1, PSMG3, PSRC1, PTCH2, PTK2B, PTPN2, PXDC1, PXYLP1, QNG1, QPCT, QPCTL, QPRT, RAB12, RAB32, RAB33B, RAB34, RAB43, RABEP2, RALBP1, RAMP3, RASGRP2, RASL11A, RASL12, RASSF10, RASSF7, RBBP8, RBP1, RCAN1, RCN1, REEP4, RETSAT, REXO2, RFX4, RGN, RGS14, RGS22, RHBDL2, RHOA, RHOC, RIC8A, RIOX1, RIPK3, RIPOR3, RNASE2, RNASE3, RNASEL, RNF135, RNH1, ROBO4, RPA3, RPF1, RPGR, RPGRIP1L, RPL39L, RPS26, RRAD, RRAGC, RRAS, RRP8, RSRP1, RTCA, RUFY1, RUVBL2, S100A10, S100A13, S100A2, SAMD4B, SAT1, SAXO6, SCLY, SCN9A, SCPEP1, SDC4, SDCBP, SDF2L1, SDF4, SDHAF3, SDK1, SEC61G, SELENBP1, SELENOK, SEPHS2, SERPINB6, SERTAD3, SH2B1, SH3BGR, SH3BP2, SH3PXD2B, SHFL, SHISA5, SHOX2, SHQ1, SHROOM1, SIPA1L1, SLC10A3, SLC11A1, SLC12A8, SLC15A4, SLC16A1, SLC16A3, SLC16A6, SLC25A20, SLC25A24, SLC26A6, SLC27A3, SLC2A1, SLC2A4RG, SLC34A2, SLC35A2, SLC35F5, SLC39A4, SLC39A8, SLC3A2, SLC47A2, SLC4A3, SLC61A1, SLC67A1, SLC75A1, SLC7A5, SLC9A1, SLC9A5, SLFN11, SMARCAL1, SMIM10, SMIM12, SMKR1, SMN1, SMN2, SMPD1, SMS, SNAPC1, SNAPC2, SNRPD2, SOCS1, SP100, SP110, SP140L, SPAG4, SPATA18, SPATA20, SPATA33, SPATA6L, SPATC1L, SPATS2L, SPEG, SPMIP4, SPON2, SPP1, SQSTM1, SREK1, SRRT, SSB, SSBP1, SSC4D, SSC5D, SSR3, ST3GAL1, STAP2, STARD4, STAT5A, STAT6, STEAP1, STEAP3, STK11IP, STK40, STPG1, STX18, STX4, SUGCT, SULT1C2, SUMF1, SYDE1, SYMPK, SYNC, SYNE1, TAF12, TAGLN2, TARBP2, TAX1BP3, TBC1D1, TBC1D9B, TC2N, TCEA3, TCF25, TCIRG1, TEAD2, TECR, TELO2, TENT5A, TEX264, TFPT, TGFB1I1, THAP4, THRAP3, TIGD6, TIMM44, TKFC, TM2D2, TMBIM1, TMC4, TMCO4, TMED9, TMEM102, TMEM107, TMEM115, TMEM143, TMEM150A, TMEM158, TMEM175, TMEM176A, TMEM176B, TMEM186, TMEM217, TMEM220, TMEM231, TMEM234, TMEM248, TMEM267, TMEM35B, TMEM41A, TMEM45A, TMEM50A, TMEM60, TMEM70, TMEM86B, TMIGD2, TMSB4X, TNFRSF10D, TNFRSF12A, TNFRSF18, TNIP1, TOB1, TOM1L1, TOMM34, TP53I13, TPM4, TPPP3, TRADD, TRIM29, TRIM45, TRIM5, TRIM6, TRIP10, TRIP4, TRIP6, TRPC6, TRPM4, TSLIG1, TSPYL5, TTC1, TTC12, TTC39A, TTC39B, TTC4, TTF2, TTLL3, TUBA1C, TUBB6, TUFT1, TVP23C, TWF2, TXNDC12, TXNL4B, TYK2, UBA1, UBA7, UBC, UBXN11, UCHL1, ULBP2, UMAD1, UPP1, UQCC5, UROD, USP4, USP40, USP53, UVSSA, VAMP3, VASN, VAT1, VEGFA, VWA3B, VWF, WASF2, WDR1, WDR53, WDR90, WFDC2, WFDC3, WFS1, WNT5A, XKR8, XYLT2, YDJC, YIPF1, YIPF2, YJU2B, YKT6, ZAP70, ZBTB7B, ZC2HC1C, ZCWPW1, ZDHHC1, ZFAND2A, ZMYND12, ZNF101, ZNF18, ZNF19, ZNF211, ZNF226, ZNF23, ZNF28, ZNF334, ZNF385D, ZNF419, ZNF432, ZNF446, ZNF584, ZNF593, ZNF600, ZNF691, ZNF761, ZNF768, ZNF787, ZNF789, ZNF805, ZNF836, ZNF846, ZNG1A, ZP3, ZSCAN5A
